Source: Rummagene, which extracts columns of genes from supplementary tables. Genes are given as human symbols even where the study used another organism, and not in the table's order.

Genes (2443): A2ML1, A4GALT, AACS, AADAT, ABCA2, ABCA4, ABCB4, ABCB6, ABCC3, ABCC5, ABCD1, ABHD17C, ABITRAM, ABLIM1, ABLIM2, ABLIM3, ABR, ABTB2, ACAD11, ACAN, ACAP2, ACKR3, ACOT2, ACOT7, ACRBP, ACSL1, ACSL3, ACSL6, ACTB, ACTG1, ACTMAP, ACVR2A, ACYP1, ACYP2, ADA2, ADAM21, ADAM8, ADAMTS1, ADAMTS13, ADAMTS17, ADAMTS18, ADAMTS3, ADAMTS6, ADAMTS7, ADAMTSL1, ADCK2, ADCY1, ADCY10, ADCY3, ADGRA2, ADGRF4, ADGRL2, ADGRV1, ADM, ADM2, ADPRHL1, ADPRM, ADRA2B, AFAP1L2, AFF2, AGAP2, AGAP5, AGMO, AGO2, AGPAT3, AGPAT4, AGPAT5, AIF1L, AIFM2, AK7, AK8, AK9, AKAP14, AKAP3, AKNA, AKR1B1, AKT1, AKTIP, ALDH1A3, ALDH1L2, ALDH3B2, ALDOC, ALG14, ALG2, ALPG, ALPK2, ALPL, ALS2, AMD1, AMFR, AMIGO1, AMIGO2, AMOTL2, AMPD3, AMY2B, ANAPC15, ANAPC16, ANG, ANGPT4, ANGPTL2, ANGPTL5, ANKDD1A, ANKFN1, ANKRD1, ANKRD12, ANKRD23, ANKRD24, ANKRD42, ANKRD44, ANLN, ANPEP, ANXA1, ANXA3, ANXA6, ANXA9, AP1S3, AP5B1, APEX2, APLF, APLP1, APOA2, APOBEC2, APOBEC3B, APOBEC3C, APOBEC3D, APOBR, APOC1, APOD, APOL1, APOL2, AQP3, ARF4, ARFGAP3, ARG2, ARHGAP20, ARHGAP22, ARHGAP24, ARHGAP30, ARHGAP33, ARHGAP35, ARHGAP42, ARHGAP45, ARHGDIA, ARHGDIB, ARHGEF10L, ARHGEF2, ARHGEF33, ARHGEF35, ARHGEF37, ARHGEF40, ARID5B, ARIH2, ARL2, ARL2BP, ARL4A, ARL4C, ARL6IP5, ARL8A, ARL9, ARLN, ARMC10, ARMC6, ARMC7, ARMCX3, ARMCX5-GPRASP2, ARRDC2, ART4, ART5, ASAH2, ASAP3, ASB18, ASF1B, ASIC1, ASNS, ASPM, ASRGL1, ASS1, ATAD2, ATAD5, ATF3, ATF5, ATF6, ATF7-NPFF, ATG9B, ATL3, ATOSB, ATOX1, ATP10B, ATP13A3, ATP13A4, ATP1A4, ATP2A2, ATP2C2, ATP5F1D, ATP5MC1, ATP5MC3, ATP5MF, ATP5MJ, ATP6V0A2, ATP6V0A4, ATP6V0E1, ATP6V1B1, ATP6V1C2, ATP7B, ATP8B3, ATP8B4, ATXN7L2, AURKB, AUTS2, AVPI1, AXIN1, B3GAT3, B3GNT7, B4GALNT3, B9D1, BACC1, BACE1, BACH2, BAG1, BAHCC1, BAIAP2, BARD1, BBOF1, BBOX1, BBS12, BCAM, BCAS1, BCAT1, BCL2, BCLAF1P2, BCO1, BDH2, BEAN1, BEND6, BEND7, BEST1, BET1L, BEX5, BGN, BHLHE41, BICD2, BICDL1, BICDL2, BIRC7, BLM, BLOC1S1, BLTP3A, BLVRA, BMAL1, BMP4, BMPER, BNC2, BOK, BOLA3, BOP1, BORCS6, BRCA2, BRI3BP, BRICD5, BRIP1, BRME1, BRWD1, BSG, BTBD3, BTG3, BYSL, C10orf71, C10orf95, C17orf100, C17orf107, C19orf18, C1QTNF6, C1orf115, C1orf122, C22orf23, C2CD2L, C2orf15, C2orf66, C2orf72, C3, C3orf52, C4BPB, C5, C5orf63, C6orf141, C6orf52, C7orf57, CA13, CAB39L, CABLES2, CACFD1, CACNA1D, CACNA1F, CACNA1I, CACNB4, CADPS2, CALB2, CALHM2, CALML4, CALR, CAMK1, CAMK2N2, CAMSAP3, CAMTA2, CANX, CAPN5, CAPN6, CAPS, CARD10, CARD18, CARHSP1, CARS1, CASK, CASKIN1, CASP1, CASP14, CASP4, CASP5, CASQ1, CATSPER3, CAV1, CAV2, CAVIN4, CBLC, CBX2, CBX4, CBY1, CCDC125, CCDC126, CCDC141, CCDC163, CCDC17, CCDC171, CCDC191, CCDC30, CCDC40, CCDC7, CCDC85B, CCDC88C, CCDC91, CCDC92, CCHCR1, CCKBR, CCL22, CCNA2, CCNB1, CCND3, CCNE1, CCNE2, CCNF, CCNO, CCPG1, CCR1, CCR3, CCR7, CCT5, CCT6B, CD109, CD274, CD320, CD68, CD70, CD74, CD99L2, CDC25A, CDC42EP1, CDC42EP4, CDC45, CDC7, CDCA3, CDCA4, CDCA5, CDCA7, CDH15, CDH18, CDH24, CDH3, CDH5, CDK1, CDK14, CDK18, CDK2, CDK20, CDK2AP2, CDKN2A, CDKN2B, CDNF, CDO1, CDON, CDR2, CDRT4, CDT1, CEACAM1, CEBPG, CECR2, CELF2, CELSR2, CENPE, CENPF, CENPM, CENPQ, CENPW, CEP112, CEP126, CEP15, CEP152, CEP164, CEP19, CEP250, CEP68, CEP72, CERCAM, CERS3, CES1, CFAP107, CFAP263, CFAP53, CFAP58, CFAP61, CFAP70, CFAP92, CGA, CGB3, CGB5, CGB8, CGNL1, CGRRF1, CHAC1, CHAF1A, CHAF1B, CHD1L, CHN1, CHRM4, CHRNA5, CHSY3, CIART, CIB2, CISD2, CITED4, CKAP4, CKMT1A, CKMT1B, CKMT2, CLBA1, CLCA2, CLDN1, CLDN19, CLDN8, CLEC11A, CLEC1A, CLEC2D, CLEC7A, CLGN, CLIP3, CLIP4, CLMB, CLMP, CLN6, CLPB, CLSPN, CLSTN3, CMKLR2, CMTM3, CMTM7, CMYA5, CNGB1, CNIH2, CNOT12, CNPY4, CNTNAP2, COBLL1, COCH, COG3, COL16A1, COL1A1, COL21A1, COL27A1, COL4A1, COL4A2, COL5A2, COL6A1, COL9A3, COLEC12, COLGALT1, COLGALT2, COMMD4, COMTD1, COPG1, COQ8A, CORIN, CORO1A, CORO6, CORO7, COX16, COX6B1, COX6C, COX7B, CPEB3, CPM, CPNE5, CPSF4, CPT1A, CRACD, CRACR2A, CRACR2B, CRAT, CRB3, CREB3, CREB5, CRELD1, CRELD2, CRIP2, CRISPLD1, CRISPLD2, CRLF1, CRPPA, CRYAB, CRYBA2, CRYBG1, CRYBG2, CRYGS, CRYL1, CSE1L, CSF2RB, CSF3R, CSGALNACT1, CSGALNACT2, CSRNP1, CSTA, CTAGE9, CTF1, CTH, CTNNB1, CTNNBL1, CTSC, CTSF, CTSL, CTSV, CTTNBP2, CUZD1, CX3CL1, CXADR, CXCL8, CXCR2, CXorf65, CYB561, CYB5R2, CYBA, CYBRD1, CYP11A1, CYP19A1, CYP1A1, CYP2C9, CYP2J2, CYP3A5, CYP4F3, CYP51A1, CYSLTR2, CYTH2, DAO, DAPP1, DAW1, DBI, DCDC2, DCK, DCLRE1C, DCTPP1, DDAH1, DDB2, DDIT3, DDIT4, DDR1, DDR2, DDX11, DDX39A, DDX39B, DDX43, DDX60, DEGS1, DEMA1, DENND1A, DENND6A, DENND6B, DEPDC1B, DEPP1, DERL2, DGKA, DGKD, DGKH, DGKQ, DGKZ, DHFR, DHRS2, DHTKD1, DHX15, DHX9, DIAPH2, DIO2, DIPK1A, DIPK1B, DLG5, DLGAP5, DLX5, DLX6, DMAC1, DMGDH, DMRT2, DNA2, DNAAF4, DNAAF8, DNAH10, DNAH11, DNAH17, DNAH5, DNAJB11, DNAJB9, DNAJC1, DNAJC10, DNAJC12, DNAJC15, DNAJC17, DNAJC27, DNAJC3, DNAL1, DND1, DNHD1, DNMT1, DNMT3B, DOCK4, DOK1, DORIP1, DPP3, DPPA3, DPRX, DPYSL5, DRC3, DRC7, DSC3, DSCC1, DSEL, DSP, DSTYK, DTD1, DTL, DTNB, DTWD2, DTX3L, DUOX1, DUSP16, DUSP22, DUSP4, DUSP8, DYNC2I1, DYNC2I2, DYRK4, DZANK1, E2F1, E2F2, E2F3, E2F7, E2F8, EAF2, EBAG9, EBI3, ECM1, EDEM3, EED, EEF1A2, EEF1AKMT1, EEPD1, EFHD2, EFNA3, EFNA5, EFNB2, EFNB3, EFS, EGFL7, EGR2, EHD3, EID3, EIF1, EIF4A1, EIF4E, EIF4E1B, EIF4E2, EIF4E3, EIF4EBP1, EIF4G3, EIF5A2, ELAC1, ELL3, ELMO1, ELMOD2, ELOVL2, ELOVL6, EMC10, EMILIN2, EML3, EMP3, ENC1, ENDOD1, ENDOU, ENDOV, ENG, ENO2, ENPEP, ENPP1, ENTPD2, ENTPD7, ENTREP1, EPB41L3, EPB41L5, EPHA1, EPHA2, EPHA6, EPHB4, EPN3, EPO, EPOP, EPPK1, EPS15L1, EPS8L1, EPS8L2, ERAP1, ERBB4, ERCC6, ERCC6L, ERFE, ERGIC1, ERICH2, ERLEC1, ERLIN1, ERN1, ERO1B, ERP44, ERVFRD-1, ERVMER34-1, ERVV-1, ERVV-2, ERVW-1, ESAM, ESCO2, ESPL1, ESPN, ESRRG, ETFB, ETHE1, ETV5, EVL, EXO1, EXOSC2, EXOSC6, EXPH5, EXT1, EXTL2, F2R, F5, FABP5, FAH, FAM107B, FAM111B, FAM114A1, FAM131A, FAM13A, FAM156A, FAM156B, FAM162A, FAM178B, FAM194C, FAM216A, FAM227A, FAM227B, FAM47E-STBD1, FAM53A, FAM81A, FAM89A, FAM90A1, FANCA, FANCB, FANCE, FANCI, FANCL, FAR2, FARP1, FASLG, FASTKD4, FAT2, FAXC, FBLIM1, FBLN1, FBLN2, FBN2, FBXL13, FBXL2, FBXL7, FBXO16, FBXO25, FBXO43, FBXO44, FBXW10B, FCHO1, FDXR, FEN1, FEZ1, FGD6, FGF21, FGF7, FGFR1, FHDC1, FHL1, FIBIN, FICD, FIGNL1, FILIP1, FKBP14, FKBP2, FLRT1, FLT4, FLVCR1, FLVCR2, FMNL1, FMNL2, FMO4, FMR1, FOCAD, FOSL2, FOXC1, FOXD2, FOXD4, FOXD4L1, FOXD4L5, FOXO1, FOXO4, FOXO6, FOXP2, FOXRED2, FRMD4A, FRMD7, FRMPD2, FRRS1, FRY, FRYL, FSBP, FST, FSTL3, FTH1, FTL, FUT1, FUT9, FYB1, FYB2, FYN, FYTTD1, FZD10, FZD2, FZD3, GABARAPL1, GABRG1, GABRQ, GADD45A, GADD45B, GADD45G, GALE, GALNT1, GALNT10, GALNT11, GARNL3, GARS1, GAS7, GASK1B, GAST, GATA2, GATD1, GATM, GBP1, GBP2, GBP4, GCC1, GCLM, GCM1, GCNA, GCNT1, GCNT4, GDAP1L1, GDF11, GDF6, GDPD1, GDPD4, GEMIN4, GEMIN6, GFOD1, GFPT1, GFRA3, GFY, GGH, GGT1, GHITM, GHR, GINS1, GINS2, GINS3, GJA3, GJA5, GJC1, GLB1L, GLB1L2, GLDC, GLDN, GLI3, GLIPR1, GLIS3, GLRX, GMEB1, GMNN, GMPPA, GMPPB, GMPR, GMPS, GNAI1, GNB5, GNG4, GOLGA3, GOLGA5, GOLGA6L10, GOLGA6L4, GOLGA6L9, GOLGA8A, GOLGA8B, GOLIM4, GOLPH3L, GOSR2, GPHRB, GPR137B, GPR155, GPR157, GPR32, GPR45, GPR78, GPR87, GPRASP1, GPRC5A, GPRIN1, GPSM2, GRAMD1B, GRAMD1C, GRAMD2A, GRAMD2B, GRB10, GREM2, GRHL3, GRIN1, GRK5, GSDMB, GSE1, GSS, GSTM1, GSTM2, GTF2IRD2, GTPBP2, GUCA1B, GUCA2A, GUCY1A2, H1-0, H1-4, H1-6, H2AC15, H2AC6, H2AX, H2AZ1, H2BC11, H2BC15, H2BC18, H2BC26, H2BC5, H3-3A, H4C14, H4C15, HADH, HAGH, HARBI1, HAS3, HAX1, HBEGF, HCAR2, HCN2, HDAC5, HDAC7, HDHD5, HDLBP, HEBP1, HECTD4, HELLS, HELZ, HEPHL1, HERC6, HERPUD1, HES1, HES2, HES4, HHIPL2, HINT2, HIPK3, HIVEP2, HKDC1, HLA-DMA, HLA-DMB, HLCS, HM13, HMCES, HMCN1, HMCN2, HMGB1, HMGB3, HMGN2, HMOX1, HNF4A, HNRNPR, HOMER2, HOPX, HOXC13, HPDL, HRH1, HROB, HSBP1, HSD11B2, HSD17B3, HSD17B4, HSD17B7, HSD3B1, HSFX1, HSP90AA1, HSP90AB1, HSP90B1, HSPA13, HSPA2, HSPA5, HSPA8, HSPA9, HSPB6, HSPB7, HSPB8, HSPE1, HSPG2, HTRA4, HYAL2, HYCC1, HYOU1, IARS1, ICA1, ID2, IDE, IDH1, IER5L, IFFO2, IFI16, IFI27, IFI30, IFIH1, IFIT1, IFIT2, IFIT3, IFITM2, IFITM3, IFNAR1, IFRD1, IFT46, IGF1R, IGF2, IGSF1, IGSF8, IKBKE, IL15, IL15RA, IL17D, IL17RB, IL17RD, IL17RE, IL1A, IL1R1, IL20RB, IL21R, IL23A, IL27, IL31RA, IL32, ILDR2, IMPA2, INCENP, INHBA, INHBE, INMT, INPP5D, INSL4, INTS15, INTU, IP6K3, IQCK, IQUB, IRAG1, IRF1, IRF7, IRF8, IRF9, ISCU, ISG15, ISL2, ISM2, ISY1, ISY1-RAB43, ITGA1, ITGA2B, ITGA3, ITGA6, ITGAX, ITGB5, ITGB6, ITGB8, ITPK1, ITPRIP, ITPRIPL1, JAM3, JMY, JPH2, JUN, KALRN, KANK4, KAT2A, KATNAL1, KAZALD1, KAZN, KBTBD4, KCNAB2, KCNAB3, KCND1, KCNH1, KCNJ11, KCNJ6, KCNK1, KCNK2, KCNK5, KCNMB4, KCNN4, KCNS3, KCP, KCTD15, KCTD7, KDELR2, KDM2B, KDM6B, KEL, KHDRBS3, KIAA1671, KIF13B, KIF15, KIF20B, KIF3C, KIF6, KIFC1, KIRREL1, KITLG, KLC3, KLF9, KLHDC2, KLHDC7B, KLHL29, KLHL5, KLK6, KLK7, KLK8, KLRD1, KLRG2, KPTN, KRABD5, KRCC1, KREMEN2, KRT10, KRT17, KRT23, KRT80, KRT86, KRTCAP2, KRTCAP3, L1TD1, LAG3, LAIR2, LAMB2, LAMB4, LAMC2, LAMP3, LARGE2, LARP1B, LAT, LBH, LCA5L, LCN12, LCP1, LDLRAD4, LEO1, LEP, LETM2, LGALS12, LGALS16, LGALS4, LGR4, LHFPL2, LIG1, LIG4, LIMA1, LIMCH1, LINC02798, LIPG, LLGL2, LMNB1, LMNB2, LMO1, LNP1, LOXL3, LPCAT1, LPP, LPXN, LRATD1, LRATD2, LRCH3, LRG1, LRP4, LRP8, LRRC3, LRRC32, LRRC59, LRRC63, LRRC75A, LRRC8D, LRRTM4, LSM3, LSM7, LSMEM1, LTB4R, LTK, LXN, LY6G5C, LY6K, LY9, LYG1, LYN, LYPD3, LYPD4, LYPD5, LYPD6B, LYSMD3, LYSMD4, LYZ, MAB21L4, MACIR, MACROD1, MAEL, MAGEA11, MAGEE1, MAGEL2, MAGT1, MAL2, MAN1C1, MANF, MAP1A, MAP1B, MAP1LC3B, MAP1LC3B2, MAP1LC3C, MAP2K3, MAP3K10, MAP3K12, MAP3K4, MAP3K6, MAP3K8, MAP7D3, MAPK4, MAPK8IP2, MAPRE3, MARCHF1, MARCHF2, MARCHF8, MARCKSL1, MARCO, MARS1, MATCAP1, MBNL3, MBOAT2, MCAM, MCCC2, MCF2L, MCFD2, MCM10, MCM2, MCM4, MCM5, MCM6, MCM7, MCOLN1, MDFI, MDK, MDP1, MED12L, MEGF11, MEGF8, MEGF9, MEI1, MEIOSIN, MEIS2, MELTF, MERTK, METTL27, MEX3A, MFAP3L, MFGE8, MFSD6, MGAT2, MGAT4A, MGAT5B, MGST3, MIA2, MIA3, MICA, MICAL2, MICB, MICOS10, MIF4GD, MINDY1, MIP, MIS12, MISP3, MKI67, MKNK2, MKRN2OS, MLH3, MLLT1, MLPH, MLXIP, MME, MMP11, MMP15, MMP2, MOK, MON1A, MORN4, MOSPD1, MOV10L1, MPC1, MPHOSPH6, MPP2, MPV17L2, MRGPRX1, MRO, MRPL23, MRPL27, MS4A15, MSMO1, MSRA, MSRB3, MST1, MST1R, MSTO1, MSX2, MT1F, MT1X, MT2A, MTARC1, MTARC2, MTDH, MTHFD1, MTHFD2, MTHFR, MTMR7, MTNR1B, MTTP, MUC1, MUC15, MUC4, MUC5B, MVP, MXD4, MXRA8, MYB, MYBPC2, MYCL, MYCN, MYDGF, MYEOV, MYH15, MYL4, MYL6, MYO10, MYO15B, MYO19, MYO1E, MYO7A, MYOD1, N4BP2, N4BP2L1, NAA38, NAALADL2, NAE1, NAGA, NANOS1, NANS, NASP, NAT2, NAT9, NAV1, NBEA, NBPF14, NCALD, NCAPG, NCAPG2, NCAPH, NCKAP1L, NCKAP5L, NCKIPSD, NCMAP, NCOA4, NCR1, NCR3LG1, NDRG1, NDUFA2, NDUFB3, NDUFB4, NDUFS5, NECTIN1, NECTIN4, NEDD4, NEDD4L, NEDD9, NEFH, NEIL3, NEK1, NEK11, NEK5, NEK6, NET1, NEURL1, NEURL3, NEXN, NFE2, NFE2L1, NIBAN1, NIBAN2, NIPSNAP1, NIPSNAP2, NKD1, NKX3-2, NKX6-1, NLE1, NLRP12, NLRP2, NLRP4, NLRP7, NLRP9, NME1, NME1-NME2, NMRK1, NOP56, NOSTRIN, NOTCH2, NOTUM, NOXRED1, NPHP4, NPIPA3, NPIPB2, NPIPB7, NPNT, NPPB, NPR1, NQO1, NR2E1, NR4A1, NRGN, NRL, NRM, NRN1L, NRP1, NRP2, NRXN2, NSMF, NT5C2, NTHL1, NTMT2, NTNG1, NUCB2, NUDT19, NUP155, NUP160, NUP205, NUP210, NUP62, NUP85, NUPR1, NUSAP1, NUTM2D, NXN, NXPH3, OAS1, OAS3, OCLN, OCM, ODAD4, ODAM, OGDHL, OLAH, OLFM4, OLR1, OPRK1, OPTN, OR3A1, OR4F3, ORC1, OS9, OSBPL6, OSGEPL1, OSGIN1, OSMR, OSTC, OTOG, OTUB2, OVOL1, OVOL2, OXCT1, P2RX1, P3H1, P4HB, PA2G4, PABPC1L, PACC1, PACSIN3, PAGE4, PAK3, PAK6, PALM3, PAN2, PAPOLA, PAQR4, PAQR8, PARD3B, PARD6G, PARM1, PARP1, PARP12, PARP14, PARP6, PARP9, PAXIP1, PBX3, PCDH1, PCDH11X, PCDH11Y, PCDHA3, PCDHAC2, PCED1B, PCK2, PCLAF, PCLO, PCMTD1, PCNA, PCSK5, PDE2A, PDGFRB, PDIA2, PDIA3, PDIA4, PDIA5, PDIA6, PDK3, PDLIM2, PDLIM3, PDSS1, PDXK, PDZK1, PEAR1, PEBP1, PEG10, PERP, PET100, PFKFB2, PGAM1, PGCKA1, PGF, PGM3, PHB1, PHC1, PHF1, PHLDB2, PHLDB3, PHLPP2, PIERCE2, PIGBOS1, PIGK, PIGU, PIK3R3, PIM2, PIMREG, PIN4, PINK1, PIP4P2, PIPOX, PITPNM2, PITX1, PIWIL4, PJA2, PJVK, PKIA, PKM, PKMYT1, PLA2G15, PLA2G2F, PLA2G4B, PLAAT4, PLAC8, PLAC8L1, PLB1, PLCD1, PLCD4, PLCE1, PLCL2, PLCXD2, PLD1, PLEK2, PLEKHA2, PLEKHG3, PLEKHG4, PLEKHG4B, PLEKHH2, PLEKHO2, PLIN4, PLK2, PLK5, PLLP, PLPP5, PLPPR3, PLSCR4, PLXDC2, PLXND1, PM20D2, PMEL, PMP22, PNLDC1, PNP, PNPLA1, PNRC1, PODXL, POF1B, POGLUT3, POLA1, POLD1, POLE, POLE2, POLH, POLR1G, POLR2L, POLR3D, POP1, POPDC3, POR, PORCN, POTEE, POTEF, POTEI, POU2F1, POU2F3, PPARD, PPARGC1A, PPARGC1B, PPFIA4, PPIA, PPIB, PPIC, PPIF, PPIL6, PPM1E, PPM1H, PPM1K, PPM1M, PPM1N, PPP1R15A, PPP1R3F, PPP1R3G, PPP2R1B, PPP2R5B, PRAF2, PRC1, PREB, PREPL, PRH2, PRICKLE2, PRIM1, PRKCE, PRKCQ, PRLR, PRMT7, PROB1, PROCR, PROM2, PROSER2, PRPH, PRPS1, PRPS2, PRR15, PRR5, PRR9, PRRG4, PRRT1, PRSS1, PRSS16, PRSS3, PRXL2B, PSAT1, PSD3, PSEN2, PSG2, PSG3, PSPH, PTBP1, PTGIS, PTGS2, PTK2B, PTMA, PTPDC1, PTPN18, PTPRE, PTPRG, PTPRH, PTPRU, PTTG1, PXK, PXYLP1, PYCR1, PYGB, PYHIN1, QSOX1, RAB11FIP4, RAB11FIP5, RAB24, RAB38, RAB39A, RAB3B, RAB43, RAB4B, RAB7B, RAB9B, RAC3, RACGAP1, RAD23A, RAD54L, RAN, RANBP1, RAPGEF3, RAPH1, RASA1, RASAL1, RASGEF1B, RASIP1, RASL11B, RASSF6, RASSF8, RBBP8NL, RBFOX1, RBKS, RBM14, RBP2, RBX1, RCAN1, RCN3, RCOR2, RDH10, RDH11, RDH13, RDH5, RDM1, REC8, RECK, REDIC1, REEP1, REEP6, RELB, RELL1, RELL2, RELT, REPS2, RFC2, RFC3, RFLNB, RFX8, RGMA, RGS2, RGS3, RGS5, RGS8, RHBDD2, RHBDF2, RHBDL1, RHOBTB1, RHOBTB2, RHPN2, RIF1, RILPL2, RLN1, RLN2, RMI2, RNASE1, RNASE4, RNASEH2C, RND3, RNF144B, RNF17, RNF185, RNF187, RNF222, RNF223, RNF24, RNF41, RNF43, RNFT1, ROBO1, ROR1, RP2, RPIA, RPN1, RPS6KA1, RPS6KA2, RPS6KA3, RPS6KA5, RPS6KC1, RPS6KL1, RRM1, RRM2, RSPH3, RTN3, RUBCNL, RWDD2A, RWDD2B, RXRA, RYR2, S100A1, S100A14, S100A16, S1PR2, SAA1, SAA2, SACS, SAMD1, SAMD12, SAMD5, SANBR, SAR1B, SARAF, SAT2, SATB2, SBSPON, SC5D, SCARA3, SCIN, SCN11A, SCN1B, SCN2A, SCN3B, SCN4A, SCRN1, SDC1, SDF2L1, SDHA, SEC11C, SEC14L4, SEC23B, SEC24D, SEC61A1, SEC63, SECTM1, SEL1L, SEL1L3, SELENBP1, SELENOK, SELENOM, SELENOS, SEMA3C, SEMA4C, SEMA4G, SEMA5A, SEMA6A, SEMA6D, SEMA7A, SEPHS2, SEPTIN3, SEPTIN9, SERP1, SERPINB12, SERPINB2, SERPINB6, SERPINB9, SERPINC1, SERPINE1, SERPINH1, SERTAD4, SERTM2, SESN1, SESN2, SESTD1, SETMAR, SETX, SF3A3, SF3B3, SFN, SFTPD, SFXN5, SGCB, SGK1, SGK3, SGMS1, SGPL1, SH2B3, SH2D1B, SH2D4A, SH2D5, SH3BGR, SH3BP1, SH3BP2, SH3TC1, SH3TC2, SHB, SHMT2, SHROOM1, SHROOM3, SIAH2, SIGLEC14, SIGLEC6, SIK1, SIRAL1, SKA3, SKI, SKIDA1, SKP2, SLA, SLC10A5, SLC12A6, SLC13A4, SLC14A1, SLC15A2, SLC16A10, SLC16A12, SLC16A4, SLC16A6, SLC19A1, SLC19A3, SLC1A2, SLC1A4, SLC1A5, SLC1A6, SLC20A1, SLC22A11, SLC22A15, SLC22A31, SLC24A1, SLC25A10, SLC25A20, SLC25A34, SLC25A51, SLC26A7, SLC26A8, SLC28A3, SLC29A1, SLC29A4, SLC2A1, SLC2A10, SLC2A11, SLC2A14, SLC2A4, SLC30A1, SLC30A2, SLC33A1, SLC35A2, SLC35B1, SLC35B3, SLC35D4, SLC36A4, SLC37A1, SLC38A3, SLC38A4, SLC39A10, SLC39A14, SLC40A1, SLC43A1, SLC44A3, SLC46A3, SLC47A2, SLC48A1, SLC4A4, SLC4A5, SLC50A1, SLC5A12, SLC60A1, SLC68A1, SLC6A15, SLC6A19, SLC6A3, SLC6A9, SLC7A11, SLC7A4, SLC7A6, SLC7A8, SLC9C1, SLCO4A1, SLFN5, SLN, SLX4, SMAD6, SMARCA2, SMARCA4, SMARCD2, SMC2, SMC4, SMCO3, SMIM1, SMIM13, SMIM14, SMIM22, SMIM29, SMIM43, SMIM5, SMPD3, SMPDL3B, SMTN, SMTNL2, SNAI1, SNRNP25, SNRPA, SNRPB, SNRPD1, SNRPD2, SNRPD3, SNRPF, SNRPG, SNTA1, SNX19, SNX24, SNX29, SOCS1, SOCS2, SORBS1, SORD, SORL1, SOS2, SOWAHC, SOWAHD, SOX6, SP6, SPANXN5, SPATA13, SPATA17, SPATA6L, SPC24, SPC25, SPCS2, SPHK1, SPIRE1, SPIRE2, SPMIP8, SPNS2, SPOCK2, SPON1, SPOUT1, SPRR2D, SPSB2, SPTBN2, SPX, SRD5A3, SRGAP2B, SRGAP2C, SRGAP3, SRP19, SRPRA, SRPRB, SRXN1, SSBP4, SSR1, SSR2, SSR3, SSR4, SSX2B, ST3GAL2, ST3GAL4, ST6GAL1, ST6GALNAC6, ST8SIA4, STAB2, STAG3, STARD4, STBD1, STC1, STC2, STEAP1, STEAP4, STIMATE, STIMATE-MUSTN1, STK26, STK31, STMN1, STMN3, STON1, STON2, STOX2, STT3A, STX5, STYXL2, SULF1, SULT1A3, SULT1A4, SULT1B1, SULT2A1, SUMO2, SUN3, SUOX, SUPT16H, SV2A, SYBU, SYDE1, SYNE1, SYNE2, SYNJ2BP-COX16, SYT16, SYT7, SYT8, SYVN1, TAC4, TADA2B, TAF4B, TAF5L, TAOK3, TAS2R3, TAS2R4, TAS2R5, TAX1BP1, TBC1D2B, TBC1D32, TBX3, TCAF1, TCEA1, TCEA3, TCEAL1, TCEAL4, TCF19, TCF7L1, TCL1B, TCN2, TCOF1, TDO2, TECPR2, TENT5A, TENT5B, TERT, TES, TESK1, TET2, TET3, TEX19, TFAP4, TFCP2L1, TFDP2, TFE3, TFEB, TFF1, TGFB1, TGFBR1, TGFBR2, TGM1, TGM2, THAP5, THAP8, THBS3, THEMIS2, THOC3, THOP1, THSD1, THSD4, TIMP1, TIMP2, TIMP3, TIMP4, TINAGL1, TIPIN, TK1, TKFC, TLCD2, TLCD5, TLE2, TLE3, TLE5, TLE6, TMC1, TMC7, TMCC3, TMED2, TMED5, TMED7, TMED7-TICAM2, TMED9, TMEFF1, TMEM106A, TMEM109, TMEM125, TMEM131L, TMEM184A, TMEM185A, TMEM217, TMEM232, TMEM263, TMEM267, TMEM268, TMEM272, TMEM31, TMEM39A, TMEM41B, TMEM44, TMEM45B, TMEM50B, TMEM52B, TMEM54, TMEM63C, TMEM68, TMEM74, TMEM88, TMPRSS2, TMPRSS3, TMPRSS6, TMSB15B, TMTC1, TNF, TNFAIP2, TNFAIP3, TNFRSF10C, TNFRSF19, TNFRSF1B, TNFRSF9, TNFSF13B, TNFSF14, TNK2, TNNI2, TNNT1, TNNT3, TNS1, TNXB, TOMM6, TONSL, TP53INP1, TP53INP2, TP73, TPD52L1, TRABD2A, TRAM1, TRAPPC6B, TRDMT1, TREML2, TRIB1, TRIB3, TRIM2, TRIM25, TRIM36, TRIM45, TRIM55, TRIM9, TRIML2, TRIQK, TRMT10C, TRPM6, TRPV2, TRPV6, TSC22D3, TSEN15, TSKU, TSPAN1, TSPAN10, TSPAN14, TSPAN5, TSPAN9, TSPOAP1, TSPYL2, TSSK3, TTBK2, TTC21A, TTC39A, TTC39B, TTC8, TTLL11, TTLL12, TTLL7, TTN, TUBA1B, TUBB, TUBB3, TUBE1, TUBGCP5, TULP1, TVP23C, TVP23C-CDRT4, TWIST1, TWSG1, TXNDC11, TXNDC16, TXNDC5, TXNIP, TYMP, TYMS, TYSND1, U2AF1L4, UBAP2L, UBASH3B, UBE2N, UBL3, UBR7, UCK2, UGGT1, UHRF1, ULBP1, ULK1, UMPS, UNC119, UNC45B, UNC5B, UNC79, UNC93A, UNG, UPP1, URB2, USH1C, USO1, USP43, USP46, VAMP4, VCAN, VDAC1, VEGFA, VGLL3, VIT, VKORC1, VMAC, VPS9D1, VSIR, VWA1, VWA3B, WARS1, WBP1, WDFY4, WDHD1, WDR12, WDR19, WDR25, WDR31, WDR41, WDR5B, WDR7, WDR76, WDR97, WHRN, WIPF1, WLS, WNK2, WNT10A, WNT3, WNT4, WNT6, WT1, WWTR1, XAF1, XAGE3, XDH, XPNPEP3, XPOT, XRCC5, XRRA1, XYLB, YIF1B, YIPF2, YKT6, YPEL2, YPEL5, YWHAH, ZAP70, ZBED3, ZBTB8A, ZC3H12B, ZC3H12C, ZC3H6, ZCWPW1, ZEB1, ZFAND2A, ZFAND3, ZFHX3, ZIC4, ZIC5, ZMAT1, ZMYM5, ZMYND12, ZMYND15, ZNF143, ZNF165, ZNF181, ZNF197, ZNF233, ZNF236, ZNF26, ZNF287, ZNF296, ZNF318, ZNF319, ZNF329, ZNF341, ZNF350, ZNF358, ZNF367, ZNF382, ZNF385C, ZNF391, ZNF396, ZNF425, ZNF467, ZNF470-DT, ZNF48, ZNF488, ZNF501, ZNF503, ZNF525, ZNF528, ZNF555, ZNF569, ZNF599, ZNF624, ZNF629, ZNF641, ZNF664, ZNF668, ZNF699, ZNF70, ZNF704, ZNF709, ZNF747, ZNF750, ZNF780B, ZSWIM8, ZWINT
Column: mmc3.xlsx-Sheet1-Unnamed_1
Caption: increased and decreased respectively following Tg treatment (Padj < 0.05 and absolute fold-change ≥2, **Table S2**)  Table S2. Significant differentially expressed gene list, related to Figure 2

Genes (66): ALG10B, ALG12, ALG2, ALG6, B3GALT9, B3GAT3, B3GNT3, B3GNT5, B3GNT7, B4GALT2, B4GALT5, B4GALT7, COG3, CRPPA, DDOST, DPAGT1, DPM3, EDEM3, EXT1, EXTL2, EXTL3, FKRP, FUT1, FUT3, FUT9, GALNT1, GALNT10, GALNT11, GALNT2, GALNT7, GCNT1, GCNT4, KRTCAP2, LARGE2, MAGT1, MAN1C1, MGAT2, MGAT3, MGAT4A, MGAT4C, MGAT5B, OGT, OSTC, PMM2, POFUT3, POGLUT3, POMGNT1, POMT1, RPN1, RPN2, SERP1, SRD5A3, ST3GAL2, ST3GAL3, ST3GAL4, ST3GAL5, ST3GAL6, ST6GAL1, ST6GALNAC2, ST6GALNAC6, ST8SIA4, STT3A, TMTC1, TMTC2, UGGT1, UGGT2
Column: mmc8.xlsx-Sheet1-Unnamed_1; mmc8.xlsx-Sheet1-Unnamed_2
Caption: identified as differentially regulated by Tg treatment (Padj < 0.05 and absolute fold-change ≥1.5, **Table S7**)  Table S7. Gene list for GO:0006486 FC > 1.5, padj<0.05, related to Figure 2

Paper: PMC9843443 (part 2 of 2)
